Paper: PMC6218528
Gene lists read by software from the paper's tables and supplementary files (Rummagene). Names were converted to human gene symbols, whatever the organism studied; row order is not kept.

Column: 41598_2018_34506_MOESM2_ESM.xlsx-CALGB_80303_SNP_Annotation-GENESYMBOL
Caption: Three SNP-protein pairs (rs7767396, VEGF-A), (rs**2**)  Supplementary File 2
Genes (419): CTNNA2, KIRREL3, HLCS, CARMIL1, ACOX2, AHRR, MARCHF8, REM2, PLA2G4A, GABRB2, NCAM1, KHDRBS2, COL23A1, SUFU, CDYL, GATB, MACROD2, C13orf42, AKIRIN2, SGCZ, STON2, CTNND2, SLIT3, CACNB2, CHST8, PRKN, ZNF540, NAT10, PIAS1, ZNF365, TBCD, GALNTL6, PTPN5, MCC, ALDH7A1, MED29, TMEM108, STAM, LMNB1, CSMD1, WNT2, MAP1B, TMEM237, KLHL29, COPS9, NRCAM, NMNAT3, CDH23, B3GAT1, CAMK1G, IL37, OLFM2, TSHZ2, DLG2, OC90, EFL1, NDUFV3, NAA30, SHISA9, SHROOM3, RGS14, MFSD6, SCARB1, SAXO6, CNTNAP5, PRKG1, ZNF385D, MSI2, NCOR2, RNF111, ZBTB43, CCDC61, FHIP1A, SATB2, VIT, ZNF169, SLC44A3, ZMAT4, KRT77, ARHGEF10L, PTPRT, PEX14, MYLIP, ADAMTS18, DOCK1, IP6K1, GDPD4, JAML, KCNH1, ACVR1C, CALML4, EDARADD, SLC6A3, MMP16, SCAF8, PLXDC2, BACH2, SGCD, SCN2A, GRIK4, DNAH11, GRID1, ARID1B, OSBPL11, TENM3, FAM13A, TRIM10, CDHR4, CPS1, NECTIN3, TNIK, HEATR5B, IFT43, WWOX, ZNF880, IQCE, MYOF, NRXN3, SMPDL3B, CMTM2, IL15RA, GALM, INSC, CCDC190, SPATA16, FAM110B, DISC1, ITGA1, AMPD3, PPFIBP1, SFTPD, SHTN1, CA10, KIFC1, PPP2CB, EEPD1, NPSR1, PAK1, NELL1, POLK, ABCC4, RREB1, CNTLN, ADORA3, PIP5K1B, GABRA2, ARID4A, KCNQ2, SLC35D4, DLEU7, SPOCK3, CHST11, DCHS2, MCPH1, TAFA1, LEMD1, POLQ, MACROD1, HPCAL1, PSG6, DPP10, THRB, FBLIM1, NIBAN1, PDE3A, PFKFB3, ZFPM2, EPB41L3, SNAP25, CD5L, ZNF438, DOK6, RYR2, CCDC170, ANKRD11, FLT1, GAS2, NCKAP5, SV2C, ACSF3, ETS1, AMPD2, FAM184B, MTRR, PLEKHG1, KCND3, STAT4, FBXL7, C1orf21, POU5F1, ADAM23, MDGA2, TRIM39, ABCC1, DDC, ZNF382, INSR, TLR10, SCN4B, RNF152, SLC24A3, ESRP1, ECEL1, HEPACAM, CAMKV, SH2D4A, HAT1, FAM184A, PARD3, WDPCP, ODAD2, CMTM1, CPNE4, VWA5A, MAGI1, NCK2, KRT12, RAB40B, USP48, GRB10, GLB1L2, GATA4, ADTRP, RAPGEF4, TLN1, TMEM132C, COLGALT2, ZNF124, STRN, ZDHHC17, CPQ, MED15, CAPRIN2, GPLD1, MEP1B, C19orf81, PTPRU, PLCB1, TESC, ZNF850, GRB14, CDH22, DYM, TK2, NOTCH2, FSTL4, NOD1, C1QTNF7, NALF1, NTRK3, PCSK5, ERC2, LDB2, TMCO1, SIGLEC5, ST6GAL1, GPC6, LTBP1, SEMA3A, FKBP5, TMED3, PTPRG, MYO1F, TAF5L, CDHR3, PARL, MATN2, ST18, GTF3C4, SYN3, DGKH, MICAL2, TACC2, CELSR2, SARDH, ALDH1L1, DSCAM, HEG1, F13A1, KCNH5, C3, ATXN7L1, PLCG2, SORCS1, GBA3, LCMT1, FARP1, RBFOX3, PPP6R2, PBX3, MTHFD1L, GALNT18, KCND2, PIK3R5, TMEM132E, RGL1, MYO10, DYDC2, A2ML1, KCNJ6, PAQR8, HPSE2, PDE8B, ATXN1, FAF1, YPEL1, WDR27, TAFA5, DGKB, KLHL33, CTNNA3, CDC42BPB, PI4KA, NEDD4L, TCEANC2, CRX, ZNHIT6, PTPRD, KRAS, ERICH5, DOK7, TANGO2, MLLT3, MON1A, NFRKB, KCNIP4, CIDEA, NPFFR2, RSPH1, ICAM4, ZBTB5, ASTN2, NAV2, POLE, TBC1D9, TNPO3, CLUL1, LAP3, CPNE5, RGL3, SIGLEC1, ADAMTS14, CHCHD3, FHIT, ADAM30, LRP1B, TMPRSS15, ROBO2, CSMD3, RIPOR2, CFAP299, RHPN2, OLFM3, TNFSF11, TMEM200A, GCSAML, LAMP3, BRINP1, FAM124A, TP63, SPECC1, EVL, TANGO6, NOVA2, NUGGC, PRKCB, RBFOX1, CDH13, FMN1, ARHGAP15, TRA2B, CLDN18, KCNQ5, NKAIN2, RTN4RL1, KMO, HLA-B, OR9K2, SH3RF3, ST6GALNAC3, NRG1, IPO8, OPCML, NALCN, SIRT2, ERBB4, TMEM132B, FAM117B, MTCL1, CNTN4, PRDM2, CLN6, CCDC85A, ABTB2, SH3TC2, SLC36A1, TMEM132D, SLIT1, XYLB, SHH, MPZL3, TPD52, ASIC2, SBF2, TRDN, LBR, SAMD12, SPATA6L, PALLD, OSBPL5, ARHGAP10, ULK4, SHANK2, WDR4, SEMA5A, WWC1, AKAP13, AIG1, PAX9

Column: 41598_2018_34506_MOESM2_ESM.xlsx-CALGB_80303_SNP_Annotation-PRECEDESYMBOL
Caption: Three SNP-protein pairs (rs7767396, VEGF-A), (rs**2**)  Supplementary File 2
Genes (384): MKKS, TPK1, SDK1, SORL1, LRTM3, FOXP1, TAFA2, SMLR1, TLE1, GRIN2B, WNT5A, CNTN4, CCND2, HAS2, CNOT2, CAPSL, METAP2, GLCCI1, ANKRD30A, TET2, CWF19L2, HTR1E, SIM2, SRC, CNOT12, PRSS1, NEK7, NXN, CNTLN, RBPJ, TMEM158, NALF1, PLXNC1, CMC1, EEPD1, CSRP1, PELP1, PRSS23, TBCK, TPM4, APLNR, GRP, COMMD6, ARHGAP26, RAPGEF5, TBCA, IL33, PALM2AKAP2, PLXNA4, CLDN17, ANXA1, RTL6, CLIC5, SMARCE1, ACSL3, MTX3, INTU, ADCY1, NRXN3, OSBPL9, PRSS50, SGCG, RRAGC, SPTLC3, PSMD7, LRRC32, TMX3, SP4, CLDN18, TGDS, ZBBX, DCAF4L2, XXYLT1, ZNF528, TM4SF5, PTGDR, RGS4, CDYL, TTC14, LRPAP1, ASB3, OPN5, TRIM5, RAP1B, PCDH10, NTF3, LRRC3B, PPP1R3G, RIMS1, IL12A, TRIL, DMAC1, MBL2, CIAPIN1, OR2K2, PTHLH, MTDH, HK2, STXBP6, TOR1B, TENM2, C6orf118, ABCC4, KLF13, ENDOD1, PCNX1, CYP26B1, PENK, CHIA, UGT8, CCDC196, METTL4, RBFOX1, TFDP1, MAP3K1, ST8SIA3, OTULINL, DOCK1, SS18, PLEKHG1, BCL3, SEPSECS, ADAMTS20, ZNF438, SPACA1, ADAMTSL1, MAGI1, COL5A1, TMEM18, TMEM209, CDH17, TP63, SASH1, FST, COXFA4, NBPF4, CFAP418, LRRTM4, PDXK, DROSHA, TACR3, CDK18, ACTR3B, SLC44A3, CDH5, AGTR1, RFX6, NEDD4, SOX4, MEX3B, NHERF2, MYEOV, NAA30, GOLIM4, CNTN3, IRX2, CDH8, MYRIP, EGFL7, MBOAT1, SPRING1, RPL39L, SLC22A4, FBXO15, GPATCH2L, SCARB1, TNPO3, GALNT5, UGT2B7, RAB28, RBM26, SYT10, RNLS, ALCAM, FBXL14, TRIM33, LMO3, TUSC1, FLYWCH2, TBC1D4, TBX15, RPA3, GSX1, GUCA2B, DSPP, CCL22, SEMA3A, GHITM, LYZL4, LRRC3C, SOX9, NRSN1, NEK6, PNOC, TFAP2A, MSC, ICAM5, ZNF735, MLLT3, KCNV2, RNASE9, ID3, DLGAP1, FBXW11, GRK3, ERG, KDM8, MLC1, PTGER4, CNTN6, HS3ST4, BDKRB2, ELOVL6, PARP14, ST6GAL2, ZNF462, ZFAT, KLHL29, DIAPH3, PFKP, PMP22, TPRA1, JADE1, DAD1, CX3CR1, ETS1, IRX6, KRTAP24-1, TULP4, PLA2G4D, KCNT2, CDH4, ISX, MYO16, MAP1B, KLHL1, PDE8B, APC, FOXQ1, SHISA3, WNT11, MTX2, CDH18, SHISAL2B, CDS1, LRATD1, ZC3H12C, LILRA4, KCNK1, CADM1, PRMT8, GPR141, HNF4G, TXNL1, RMDN2, TNFSF11, OR10A7, ATPSCKMT, ENC1, FBXO8, CCDC122, CPPED1, GSDMC, LYZL1, GATAD1, ERBB4, SOD2, CCND1, SNX13, SYNE3, AGA, ACBD3, AK4, FTMT, BTRC, CDK19, CUL5, TMEM17, EIPR1, PPIE, DKK2, PRTFDC1, OR7A17, IMMP2L, GPC1, DNAJC5B, HTR1B, C16orf95, OR9K2, BCL2A1, NPAS3, TMEM167A, OR6C74, HIBADH, NBEA, NAV1, ADCYAP1R1, PRKCQ, MARCHF3, ZMAT4, PALD1, CUX1, TMEM132C, NUAK1, TINCR, UBE2E2, LHX1, CCDC146, C1D, NPW, KLF4, ADAMTS3, CALCRL, ARL15, NRN1, VWDE, PHYHIPL, FGD5, CAST, CCL2, PBX1, MYO1F, COL13A1, GALNTL6, WDR27, L3MBTL4, WDR72, C5orf58, ZNF521, MRGPRX1, MVB12B, FLT1, RAB11FIP2, CNTNAP4, RORB, TYRP1, SLC12A9, KCNA4, KISS1, ST20-MTHFS, KRTAP5-10, LIMD1, SEC16B, KHDRBS2, GAREM1, TRIM8, INSIG1, ANK2, NRG1, RBP2, NEK10, HTATIP2, GRM7, RHCG, SLC35F2, GPATCH2, ZNF414, KRT20, OLIG2, STUM, PARD3B, SLC28A3, THSD4, PIK3CG, VANGL1, DICER1, TPM1, FAT1, ZNF536, VRK2, YIPF7, TDRD3, RIPK2, GABRA2, EDNRA, COL12A1, STC2, TLE3, OR7A5, CHI3L2, TNRC6A, TNKS, NR5A2, TMEM108

Column: 41598_2018_34506_MOESM2_ESM.xlsx-CALGB_80303_SNP_Annotation-FOLLOWSYMBOL
Caption: Three SNP-protein pairs (rs7767396, VEGF-A), (rs**2**)  Supplementary File 2
Genes (394): SLC2A12, DBX1, BCHE, ANKIB1, OR4E2, REN, SPATS1, ST6GAL2, TMC3, ANXA1, LMO3, KLHL42, TRIO, PBX3, H3-3A, ZNF438, CDH18, STIM2, FOXI1, URI1, TMEM132B, OSR1, DCN, SEL1L, TSPAN9, FGF1, LGI2, NXPE2, LILRA5, F3, NODAL, HDDC2, CLDN14, SNX29, GPX6, PRR16, NEIL3, ZNF727, ZWINT, IYD, KRT12, CRADD, DCTD, FARS2, OTP, RAB39A, AHR, PARP15, MRM3, SUFU, BOD1L2, AKIRIN2, TMEM200A, GZMB, IZUMO3, POLR1D, METTL15, KDM4C, CDCP1, SC5D, MOBP, SLC22A16, NKX2-5, CALCOCO1, IL17REL, NPVF, OTOS, NPFFR2, MYL10, COPS7B, CMYA5, LARP7, PLXNA1, TMEM38B, SULF2, NUF2, ESRRG, EPCIP, SYK, NKX6-1, CDKAL1, PDP1, CCDC74A, HRH4, MITF, EVX1, FOXL1, EGF, HAND1, FZD8, ADGRF4, KCTD8, MROH5, AEBP2, ZNF414, VLDLR, TMPRSS15, PCSK1, QKI, CARTPT, ICOS, SMIM20, CCDC190, NUDT12, LRRC55, LHX2, CXXC4, PDE7A, NOBOX, ARSJ, TBX3, RAB3IP, RAMP3, MOCS1, GATA3, GRIK1, TLN2, ALOX15, RXRA, MEP1B, MYT1L, HBG2, SYT6, PKP2, SALL1, KDM4E, FANCL, PDLIM4, TMIE, TMEM132D, GIPC2, IMPG1, TMEM200C, THBS2, RUNX2, MYEOV, IGF1, COPB2, TTC29, PTGES, METTL21C, ME3, E2F2, KRTAP5-9, NGF, SLC25A24, POT1, OR9K2, TCERG1L, MAT2B, BBX, PENK, CLNK, HOXD1, PTPN3, ALDH1A1, ZMYND15, SORCS1, C10orf90, PROK2, KCNA5, RGS7BP, ORMDL3, HPCAL4, SLC9D1, SAMD5, PTPN5, FAM194C, LEMD1, PTEN, RNASE10, BICC1, PLLP, MTNR1A, TCIM, XRCC2, ARGLU1, FNDC1, ARHGAP21, CSMD1, SEC11C, ELMO1, PSAT1, BNC2, SMIM8, ANKRD7, PRSS22, PRAM1, SH3GL2, SOCS6, MRM1, SPRY2, MAP1LC3B2, PDHA2, LHX9, IL7R, PARP11, MIS18BP1, MINAR1, CNTN6, ONECUT1, TSPYL5, IRX4, CCR7, EEF2KMT, CLDN8, LMNB1, IQCJ-SCHIP1, EMX2, IRX5, TERF2IP, SOX14, EOMES, ETAA1, NCKAP5, CARD11, MEF2C, OR7A10, TGIF1, ASIC2, B3GNT2, SEMA4F, XIRP1, SPAG17, HIVEP3, NEDD4L, EPS15, FGF18, PAN3, CEACAM16, NPNT, GPD2, MOGAT1, MAP3K9, PRTG, PRICKLE1, IRX1, C4orf33, AMPH, HDGFL1, TMEM106B, ZNRF4, CCDC85A, SLC10A2, PLXNA2, ICAM4, CCL17, PCDH9, CHL1, C14orf132, RPP40, GTF2H5, PRIM2, CENPE, ELP3, REEP3, OPA1, HNF4G, ID4, FUT8, DAB2, TLE4, CDH6, LARS2, PLA2G4E, GABRG1, MANBAL, ZNF521, WRN, SPARCL1, AKAP11, FOXB2, TNFSF13B, BTBD3, ZIC1, SHISAL1, DUSP4, ADCK1, ARHGEF28, EPHB4, SOX21, KLHDC10, MIOS, SDR16C5, C11orf87, BEND4, MKI67, LRRC3B, PEX5L, IFT43, LPAR1, SLC24A2, CCDC71L, PARM1, APLNR, DDX1, IRF5, CRISPLD1, LARGE1, IRX3, NCOR2, ECI2, GCFC2, RANBP6, CDCA7L, AP5M1, SEPTIN7, DENND2D, EYA1, GSC, CLMN, TPCN2, NXPH1, RBBP6, ANKRD55, PTAR1, PDZRN3, KCNJ15, RRP1B, DHRS2, GUCY1A2, ENOX1, GIMD1, EDIL3, TGFB2, RAD23B, NDUFS4, HTR5A, PGRMC2, SAXO6, ST6GAL1, TBC1D4, KBTBD8, ZNF598, ZKSCAN2, ST3GAL1, ZSWIM2, ZNF804B, RMI1, UMAD1, SLN, NID2, DKK1, DYSF, NRG3, EMSY, GPRC6A, LYZL2, BRINP2, CPS1, PTPRD, TPRG1, ZNF880, KCNV1, ZNF385D, UQCRFS1, NEUROD4, OR10A7, TRIB1, GHRHR, CCK, VWA5B1, CNBD1, CD109, SEMA3E, AKAP6, PHLDA3, C12orf75, CACNA2D3, AJAP1, PLD5, DCT, MGST1, OR7C1, NPW, PARP1, PODXL, SLC16A7, UGT2B17, RGPD3, FAM241B, ALKAL2, C16orf82, DOK7, ADGRL4, UVRAG, SND1, SNAP25, DTHD1, DIAPH3, CDC42EP3, BEGAIN, SNTB1, CREB5
